Source: Rummagene, which extracts columns of genes from supplementary tables. Genes are given as human symbols even where the study used another organism, and not in the table's order.

Genes (10): ABL1 BRAF CDK2 DDR1 IRAK4 LCK MAPK9 MELK NTRK2 TEK
Column: elife-83368.nxml--Kinase; elife-83368-fig3-data1.csv--Gene
Caption: (Figure 3B), consistent with our initial predictions from Potts ΔEs and type-II hit rates (**Table 1**)  Calculation of reorganization free-energy for five TKs and five STKs.Type-II hit rates from Davis et al. and Potts threaded energy penalties from Figure 1 were used to guide the selection of five serine/threonine kinase (STK) and five tyrosine kinase (TK) targets for absolute binding free-energy simulations. For some kinases, the hit rate binary classifier captures a set of relatively weak hits with average binding which, in context with large Potts penalty (see Figure 1D), might be explained by a large ΔGreorg incurred for the folded DFG-out state (Figure 1B). See Figure 3—source data 1 for detailed data and references for experimental binding affinitiesMELKMAPK9CDK2IRAK4BRAFABL1LCKTIE2NTRK2DDR1

Genes (10): ABL1 BRAF CSF1R DDR1 KIT LCK MAPK14 MAPK9 PDGFRA PTK2B
Column: elife-83368-fig2-data1.csv--Gene
Caption: benchmarking calculations (94 simulations in total), are provided in the form of supplementary tables (**Figure 2—source data 1**)  Absolute binding free-energy results for kinases bound to imatinib and BIRB-796

Paper: PMC9822262
